Paper: PMC11489476
Source: Rummagene, which extracts columns of genes from supplementary tables. Genes are given as human symbols even where the study used another organism, and not in the table's order.

Column: mmc1.docx-3-Nearby_gene
Genes (11): AMPD3, DNAH17, LMO1, PCDH15, PPFIA2, RAB31, RAD51D, RBMS3, SPTBN5, VAV2, ZNF415

Column: mmc1.docx-4-Gene
Genes (18): CAPN3, EHD4, GANC, ITPKA, JMJD7, LTK, MAPKBP1, MGA, NDUFAF1, PLA2G4B, PLA2G4D, PLA2G4F, PRAP1, RTF1, SPTBN5, TMEM87A, TYRO3, VPS39

Column: mmc1.docx-5-Target_gene
Genes (27): ACSM5, ADAMTS12, CACNA2D3, CPAMD8, CYP27C1, DCBLD2, DSC2, ELAVL2, EPAS1, GPR26, GSTM5, HAUS8, LMO1, PDE1A, PDGFRL, PHYHD1, SCN9A, SCUBE2, SDK2, SHQ1, SULT1C4, SYT9, TMEM132C, TRNT1, TUB, YPEL1, ZNF483
